Paper: PMC11413219
Gene lists read by software from the paper's tables and supplementary files (Rummagene). Names were converted to human gene symbols, whatever the organism studied; row order is not kept.

Column: 42003_2024_6815_MOESM1_ESM.pdf-0-Gene
Genes (35): B2M CCL4 CCL5 CCR2 CCR5 EIF2AK2 GAPDH HPRT1 IFIH1 IFIT5 IFNAR1 IFNB1 IL12B IL17A IL18 IL1B IL22 IL22RA1 IL22RA2 IL4 IRF7 IRF9 JUN LITAF MAPK9 MX1 NFKB2 NLRC5 NOS2 OASL SOCS3 TGFB1 TLR3 TLR4 TLR5
